Source: Rummagene, which extracts columns of genes from supplementary tables. Genes are given as human symbols even where the study used another organism, and not in the table's order.

Genes (8): ERGIC2, FBXO7, GSK3A, MAPKAP1, MLLT3, RPN2, SMARCE1, UBE2D3
Column: 41467_2023_44020_MOESM4_ESM.xlsx-MRC01-Unnamed_9
Caption: of the IS and the NFL proviral sequence from single-sorted p24+ cells, to compare HIV-**1**  Supplementary Data 1

Genes (10): ARID4A, CTC1, DEAF1, KANSL1, KIF1B, MBNL1, RNF157, SCML4, TAOK1, URI1
Column: 41467_2023_44020_MOESM4_ESM.xlsx-MRC08-Unnamed_9
Caption: of the IS and the NFL proviral sequence from single-sorted p24+ cells, to compare HIV-**1**  Supplementary Data 1

Genes (5): C2CD3, KNL1, PPP6R2, STAT5B, VMP1
Column: 41467_2023_44020_MOESM4_ESM.xlsx-STAR10-Unnamed_9
Caption: of the IS and the NFL proviral sequence from single-sorted p24+ cells, to compare HIV-**1**  Supplementary Data 1

Genes (2030): A1BG, AAGAB, AAMP, ABCA7, ABCB9, ABCF1, ABHD13, ABHD2, ABI2, ABITRAM, ABRAXAS1, ACAD9, ACADM, ACAP2, ACIN1, ACOT13, ACP1, ACTG1, ACTMAP, ACTN1, ACTN4, ACTR10, ADAM19, ADAR, ADD1, ADIPOR1, ADISSP, ADK, ADRM1, AFF1, AFF4, AFG2A, AFTPH, AGAP4, AGAP6, AGBL5, AGTPBP1, AHCTF1, AHCYL1, AHI1, AHSA1, AIMP1, AKAP13, AKAP17A, AKIRIN1, ALDOA, AMD1, AMY2B, ANAPC10, ANAPC11, ANAPC16, ANKHD1, ANKHD1-EIF4EBP3, ANKRD10, ANKRD13A, ANKRD26, ANKRD27, ANKRD36, ANKRD36B, ANKRD36C, ANKRD46, ANKRD49, ANKZF1, ANP32E, ANXA2, ANXA5, ANXA7, AP2B1, AP2M1, AP2S1, AP3M1, AP3M2, AP3S1, AP4M1, APEH, APEX1, APLP2, APOLD1, APPL1, APTX, AQR, ARCN1, ARF4, ARF6, ARGLU1, ARHGAP12, ARHGAP26, ARHGDIB, ARID4A, ARID4B, ARIH1, ARIH2, ARK2N, ARL17A, ARL17B, ARL2BP, ARL4C, ARL6IP4, ARL6IP5, ARL6IP6, ARLN, ARMC1, ARMC8, ARPC1B, ARPC2, ARPC3, ARPC5, ASAH1, ASCC1, ATF6, ATG3, ATG4B, ATM, ATP11B, ATP2B1, ATP2B4, ATP5F1A, ATP5F1C, ATP5F1D, ATP5IF1, ATP5MC1, ATP5MC2, ATP5MC3, ATP5ME, ATP5MF, ATP5MJ, ATP5PB, ATP5PD, ATP5PF, ATP6AP1, ATP6AP2, ATP6V0B, ATP6V0D1, ATP6V1B2, ATP6V1D, ATP6V1F, ATP9B, ATR, ATRX, ATXN2, ATXN3, AURKAIP1, AVL9, AZIN1, B3GALNT2, B3GNT4, BABAM1, BACC1, BAG5, BAIAP3, BAZ2B, BBIP1, BBLN, BCAS4, BCCIP, BCL10, BCL2L11, BCL2L2-PABPN1, BCLAF1, BECN1, BICDL1, BIN3, BIRC2, BIRC6, BLOC1S1, BLTP1, BNIP2, BNIP3, BPTF, BRAF, BRAT1, BRD10, BRD2, BRD7, BRD8, BRI3, BRIX1, BRK1, BROX, BRWD1, BSG, BTAF1, BTD, BTG2, BTG3, BUB3, BUD23, BUD31, C11orf58, C11orf98, C14orf119, C14orf39, C15orf40, C18orf32, C19orf53, C1D, C1QBP, C1orf174, C1orf56, C21orf91, C2orf68, C6orf89, CAB39, CALCOCO1, CALCOCO2, CALR, CALU, CAMLG, CAMTA1, CAPN7, CAPRIN1, CAPZA1, CASC3, CASP2, CASP8AP2, CBL, CBLB, CBLL1, CBX1, CBX3, CBX5, CCAR2, CCDC142, CCDC159, CCDC174, CCDC18, CCDC186, CCDC47, CCDC51, CCDC66, CCDC85C, CCDC88A, CCDC88C, CCDC90B, CCDC91, CCNC, CCNH, CCNI, CCNK, CCNT1, CCT3, CCT4, CCT5, CCT6A, CCT7, CCT8, CD37, CD3D, CD44, CD47, CD69, CDC123, CDC23, CDC40, CDC42, CDC42EP3, CDC42SE2, CDC50A, CDC73, CDK11B, CDK2AP2, CDK4, CDK5RAP3, CEACAM21, CEBPZ, CEBPZOS, CELF1, CENPN, CENPX, CEP290, CEP295, CEP43, CEP57, CEP78, CEP85, CEPT1, CETN2, CFAP20, CFDP1, CGGBP1, CHCHD2, CHCHD3, CHCHD7, CHD1, CHD2, CHD4, CHMP1B, CHMP2A, CHMP5, CHMP7, CHORDC1, CHURC1, CHURC1-FNTB, CIAO1, CIAO2B, CIB1, CIMIP2A, CIRBP, CIRSR, CKAP2, CKAP5, CKS2, CLASP2, CLEC16A, CLIC1, CLINT1, CLK3, CLSPN, CLTA, CLTC, CMC1, CMC2, CMSS1, CMTM6, CNNM3, CNOT1, CNOT2, CNOT7, CNOT9, CNPY2, CNTRL, COA5, COG1, COG2, COG8, COMMD1, COMMD2, COMMD9, COPA, COPB1, COPB2, COPE, COPS5, COPS7B, COPS8, COPS9, COTL1, COX20, COX4I1, COX5A, COX5B, COX6A1, COX7A2, COX7A2L, COX8A, COXFA4, CPD, CPEB1, CPNE1, CPNE3, CPSF6, CRBN, CREB1, CREB3, CRELD2, CRIP1, CRIP2, CRIPT, CRLF3, CRYZL1, CSDE1, CSE1L, CSKMT, CSNK1A1, CSNK1D, CSNK2A1, CSNK2B, CSTB, CTC1, CTDSP2, CTDSPL2, CTNNAL1, CTNNB1, CTR9, CTSB, CUL2, CUL9, CUTA, CWC25, CXCR4, CYB5A, CYB5B, CYB5R1, CYBA, CYBC1, CYC1, CYCS, CYFIP1, CYLD, CYP20A1, CYP2R1, CYSTM1, CYTH1, DAAM1, DAD1, DAGLB, DBNL, DCAF13, DCAF6, DCAF7, DCLRE1C, DCP2, DCTN1, DCTN6, DDAH2, DDB1, DDHD1, DDI2, DDIT3, DDIT4, DDOST, DDX18, DDX21, DDX27, DDX39A, DDX46, DDX47, DDX52, DDX6, DEDD, DEGS1, DEK, DENND10, DENND4A, DENR, DFFA, DGUOK, DHPS, DHX29, DHX36, DHX8, DHX9, DIABLO, DIMT1, DIP2A, DKC1, DLD, DLG1, DMTF1, DMXL1, DNAJA1, DNAJA2, DNAJB1, DNAJB11, DNAJC16, DNAJC17, DNAJC2, DNAJC24, DNAJC9, DNHD1, DNMT1, DNTTIP2, DOP1A, DPAGT1, DPM1, DPM2, DPM3, DPP7, DPP8, DPY30, DR1, DRAP1, DRG1, DSE, DSTN, DYNC1H1, DYNC1LI2, DYNC2I2, DYNLRB1, DYNLT1, E2F5, EAPP, EBP, ECH1, ECHDC1, ECHS1, ECI2, EDARADD, EDEM3, EDF1, EEF1B2, EEF2, EEF2KMT, EEIG1, EHMT2, EID1, EIF1, EIF1AX, EIF1B, EIF2A, EIF2B1, EIF2S1, EIF2S2, EIF2S3, EIF2S3B, EIF3A, EIF3H, EIF3I, EIF3J, EIF3K, EIF4A1, EIF4B, EIF4E3, EIF4EBP2, EIF4G2, EIF4H, EIF5, EIF5A, EIF5AL1, EIF5B, EIF6, ELK4, ELOB, ELOC, ELOF1, ELP1, ELP2, EMC2, EMC9, EMD, EME2, EMG1, ENO3, ENOPH1, ENY2, EP400, EPB41, EPG5, EPM2AIP1, EPRS1, EPS15, ERAP1, ERBB2, ERBB3, ERG28, ERGIC2, ERGIC3, ERH, ERP29, ERP44, ERVK3-1, ESF1, ESRRA, EXOC5, EXOC8, EXOSC3, EXOSC8, EYA3, EZH2, EZR, F11R, FAM107B, FAM120AOS, FAM120B, FAM133B, FAM149B1, FAM185A, FAM209A, FAM32A, FAM50A, FAM91A1, FANCA, FANCD2, FANCI, FAR1, FARP1, FBH1, FBL, FBXL5, FBXO11, FBXO3, FBXO38, FBXO48, FBXW2, FCF1, FDFT1, FGFR1OP2, FH, FKBP11, FKBP1A, FKBP1C, FKBP3, FKBP5, FLAD1, FMC1-LUC7L2, FNBP1, FOXP1, FRG1, FRMD8, FRYL, FSD2, FTSJ3, FUBP1, FXR1, FXYD7, FYN, FYRD1, FYTTD1, G2E3, G3BP1, G3BP2, GABARAP, GABPA, GADD45GIP1, GAN, GARIN2, GARRE1, GATAD2B, GBF1, GBP5, GCC1, GCN1, GDF9, GDI1, GDI2, GDPGP1, GFM1, GGA2, GGCX, GGNBP2, GHITM, GID8, GIGYF2, GIT2, GLRX2, GLRX3, GLS, GLT8D1, GLYR1, GMFG, GMNN, GNAI2, GNAI3, GNAS, GNL1, GNPTG, GNS, GOLGA4, GOLGA6L9, GOLGA8A, GOLGA8B, GOLGB1, GOLM2, GOLT1B, GON4L, GOT2, GPAA1, GPATCH11, GPATCH2L, GPATCH8, GPBP1, GPHRA, GPHRB, GPN1, GPN3, GPR155, GPS1, GPS2, GRB2, GRPEL1, GRSF1, GSDMB, GSPT1, GTF2A2, GTF2H2, GTF2H2C, GTF2I, GTPBP1, GTPBP4, GUK1, GYG1, H1-0, H1-10, H1-2, H1-3, H2AC20, H2AC25, H2AC6, H2AZ1, H2AZ2, H3-3A, H3-3B, H4C11, H4C12, H4C14, H4C15, H4C3, HACL1, HADHB, HAPSTR1, HARS1, HAT1, HAUS3, HBS1L, HDAC1, HDAC2, HEATR1, HEATR5B, HELZ, HERC1, HERC2, HEXB, HGS, HIGD2A, HK1, HLA-C, HM13, HMGA1, HMGB1, HMGB2, HMGCS1, HMGN1, HMGN3, HNRNPA1, HNRNPA1L2, HNRNPA1L3, HNRNPC, HNRNPCL1, HNRNPD, HNRNPDL, HNRNPF, HNRNPH2, HNRNPK, HNRNPL, HNRNPM, HNRNPU, HOOK2, HPF1, HSDL1, HSP90AB1, HSPA4, HSPA5, HSPA9, HSPB1, HSPD1, HTATSF1, HTT, HUWE1, HYCC1, HYCC2, HYPK, IARS2, ICE1, ICE2, ID2, IDH3B, IDS, IER2, IER3IP1, IFT25, IFT57, IGBP1, IGFLR1, IL6ST, ILF2, ILF3, ILK, IMMP1L, IMMT, IMP3, IMPDH2, ING4, INTS10, INTS11, IQGAP1, IREB2, IRF1, IRF3, IRGM, ISCA2, ISCU, ISG15, IST1, ITCH, ITGB1BP1, ITM2B, JAK1, JOSD1, JUNB, KANSL1, KANTR, KARS1, KATNBL1, KCP, KDELR2, KDM2A, KDM3A, KDM5A, KDM5B, KDSR, KHDC4, KIAA0586, KIAA1191, KIF20B, KIF2A, KIN, KLHDC4, KLHL24, KLHL28, KMT2A, KMT2C, KMT2E, KPNA1, KPNA2, KPNA6, KRAS, KRI1, KRR1, KRT10, KRTCAP2, KTN1, KXD1, LAGE3, LAMA5, LAMP1, LAMTOR2, LAMTOR3, LAMTOR4, LAMTOR5, LAPTM4A, LAPTM5, LARP1, LARP4, LARP4B, LARS1, LBHD1, LCOR, LCP1, LDHA, LDHB, LENG8, LEPROTL1, LINS1, LITAF, LIX1L, LMAN1, LMAN2, LMBR1, LMBRD1, LMNA, LNPEP, LOC102724594, LOC112694756, LOC122455342, LOC127933115, LOC128125814, LOC128125816, LOC128125822, LPIN1, LRIG2, LRPAP1, LRPPRC, LRRC37A, LRRC37A2, LRRC75A, LRRFIP1, LSM10, LSM14A, LSM3, LSM4, LSM5, LSM8, LTA4H, LTN1, LUC7L, LYRM2, LYRM7, LYSET, LYST, MAD2L2, MAGOH, MAMDC4, MAML1, MAP1LC3B2, MAP2K1, MAP3K2, MAP3K3, MAP3K4, MAP4, MAPK1IP1L, MAPK8, MAPKAPK2, MAPRE1, MAPRE2, MARCHF6, MARCHF7, MARCKSL1, MARF1, MARK3, MAST3, MAT2A, MAT2B, MAX, MBNL1, MCL1, MCTS1, MDH2, MDM4, MEA1, MEAF6, MED1, MED13, MED19, MED28, MED4, MED6, METAP1, METTL26, METTL5, MFAP1, MFN1, MFN2, MGST3, MIA3, MICA, MICB, MIEN1, MIF, MIF4GD, MKNK1, MKNK2, MLEC, MLF2, MLX, MMACHC, MMGT1, MMS19, MNAT1, MOB4, MORF4L1, MORF4L2, MPC2, MPLKIP, MPV17, MPV17L2, MRFAP1L1, MRFAP1L2, MROH8, MRPL13, MRPL16, MRPL18, MRPL2, MRPL20, MRPL22, MRPL34, MRPL36, MRPL41, MRPL47, MRPL49, MRPL51, MRPL52, MRPL53, MRPL55, MRPL57, MRPS10, MRPS14, MRPS18C, MRPS23, MRPS25, MRPS27, MRPS31, MRPS5, MRPS6, MRPS7, MRRF, MSMO1, MSN, MT1G, MT1X, MTDH, MTF1, MTF2, MTFR1, MTHFD1, MTHFD2, MTPN, MTRFR, MXI1, MYCBP, MYH9, MYL12A, MYL12B, MYL6B, MYO9A, MYSM1, N4BP2L2, NAA10, NAA15, NAA20, NAA38, NAA50, NABP1, NACA, NAGK, NAIP, NAMPT, NAP1L4, NAPA, NARF, NASP, NAXE, NBEAL1, NBPF10, NBPF11, NBPF14, NBPF19, NBPF20, NBPF26, NBPF8, NBPF9, NCAPD2, NCAPH2, NCBP1, NCBP2, NCBP2AS2, NCK1, NCOA3, NCOA4, NCOR1, NDFIP1, NDUFA13, NDUFA3, NDUFA6, NDUFA7, NDUFAB1, NDUFAF4, NDUFB1, NDUFB11, NDUFB2, NDUFB3, NDUFB4, NDUFB5, NDUFB7, NDUFB8, NDUFC2, NDUFC2-KCTD14, NDUFS2, NDUFS6, NDUFS7, NDUFV3, NECAP1, NEDD1, NEDD8, NEDD8-MDP1, NEK7, NEK9, NELFE, NEMP1, NFAT5, NFATC2IP, NFATC3, NFIA, NGDN, NHLRC2, NHP2, NHSL2, NICOL1, NIFK, NIPA2, NIPAL3, NIT1, NKIRAS2, NKTR, NME1, NMT1, NMT2, NOL8, NOLC1, NOMO1, NOMO3, NONO, NOP16, NOP53, NOP56, NOP58, NOTCH2, NOTCH2NLA, NOTCH2NLC, NPC1, NPEPPS, NPHP3, NPIPA1, NPIPA5, NPIPA6, NPIPA7, NPIPA8, NPIPA9, NPIPB12, NPIPB13, NPIPB2, NPIPB4, NPIPB5, NPM1, NPTN, NQO2, NR2C1, NR3C1, NRDC, NRDE2, NRM, NSFL1C, NSL1, NSRP1, NSUN2, NSUN5, NSUN6, NT5C3A, NUB1, NUBP2, NUCB2, NUDC, NUDCD1, NUDCD2, NUDT21, NUDT3, NUP107, NUP160, NUP188, NUP214, NUP58, NUP85, NUP88, NUP98, NUTF2, NXF1, OCIAD1, OCIAD2, ODC1, ODF2L, OGA, OGFOD1, OGT, OPTN, OR4F3, ORC3, ORC4, OSBPL2, OSBPL8, OSBPL9, OSGEP, OSTC, OSTM1, OTUB1, OXA1L, PA2G4, PABPC3, PABPC4, PABPN1, PAFAH1B2, PAFAH1B3, PAG1, PAIP2B, PANK2, PANK3, PARK7, PARP16, PARP6, PBRM1, PCBD2, PCBP1, PCBP2, PCID2, PCM1, PCNA, PCNX2, PCNX3, PCSK7, PCYT1A, PDAP1, PDCD11, PDCD4, PDCD6, PDCD6IP, PDCL3, PDE7A, PDHA1, PDHB, PDIA3, PDK3, PDPK1, PDS5A, PEDS1-UBE2V1, PET100, PEX1, PEX11B, PEX16, PFDN2, PFDN5, PFN1, PGAM1, PGAM4, PGK1, PGRMC2, PHB1, PHB2, PHC3, PHF20, PHIP, PHKB, PHPT1, PHTF2, PHYKPL, PI4KA, PIGF, PIGN, PIGS, PIK3C2A, PIK3CD, PIKFYVE, PIN4, PIP4P1, PITHD1, PITPNA, PITPNB, PITRM1, PJA2, PKD1, PKM, PKN2, PLD3, PLEKHB2, PLLP, PLRG1, PLTP, PLXNB3, PMM2, PMPCB, PMS1, PMS2, PNISR, PNKP, PNN, PNRC2, POLD2, POLE3, POLN, POLR1B, POLR1C, POLR1D, POLR2B, POLR2E, POLR2G, POLR2I, POLR2J, POLR2J2, POLR2J3, POLR2K, POM121, POM121C, POMP, POP5, PPFIA1, PPHLN1, PPIB, PPIP5K2, PPM1G, PPM1K, PPP1CA, PPP1CB, PPP1R10, PPP1R12A, PPP1R15B, PPP1R2, PPP1R2B, PPP1R7, PPP2CA, PPP2R2A, PPP2R5D, PPP3CA, PPP3CB, PPP4R2, PPP4R3B, PPP6C, PPP6R2, PPP6R3, PPT1, PQBP1, PRDX1, PRDX2, PRDX3, PRDX6, PREPL, PRH1, PRICKLE3, PRKAA1, PRKCSH, PRKRA, PRMT1, PRMT2, PRP4K, PRPF18, PRPF38B, PRPF39, PRPF40A, PRPF6, PRPF8, PRR19, PRRC1, PRRC2A, PRRC2B, PSAP, PSENEN, PSIP1, PSMA1, PSMA3, PSMA4, PSMA5, PSMA6, PSMA7, PSMB1, PSMB2, PSMB6, PSMB7, PSMC1, PSMC3IP, PSMD1, PSMD10, PSMD12, PSMD2, PSMD4, PSMD5, PSMD6, PSMD8, PSMD9, PSME1, PSME2, PSMF1, PTAR1, PTBP3, PTCD1, PTEN, PTGES3, PTMA, PTP4A1, PTP4A2, PTPN2, PTTG1IP, PUF60, PUM1, PUM2, PUM3, PURA, PWWP3A, QRICH1, R3HDM1, R3HDM2, RAB10, RAB11A, RAB18, RAB1A, RAB21, RAB3D, RAB3GAP1, RAB3GAP2, RAB5B, RAB5C, RAB5IF, RAB6A, RAB8A, RABAC1, RABEP1, RABGAP1, RABGAP1L, RABGGTB, RAC2, RACK1, RAD1, RAD21, RAD51C, RAE1, RALA, RALGAPA1, RALGAPA2, RALY, RAMAC, RAMACL, RAN, RANBP1, RANBP6, RANBP9, RAP1GDS1, RASA1, RASA2, RB1CC1, RBBP7, RBFA, RBIS, RBL2, RBM12, RBM14-RBM4, RBM18, RBM25, RBM26, RBM27, RBM28, RBM34, RBM39, RBM4, RBM42, RBM4B, RBM5, RBM6, RBMX, RBPJ, RC3H1, RCC1, RCN2, RDH11, RECK, RECQL, REL, RELA, RER1, REST, RETREG2, RETSAT, REV1, REX1BD, REXO2, RFC1, RGPD1, RGPD4, RGPD5, RGPD6, RGPD8, RGS2, RHOG, RHOQ, RHOT1, RICTOR, RIF1, RIGI, RIMOC1, RIOK3, RLIM, RMND1, RMND5A, RMND5B, RMP64, RNASEK, RNASET2, RNF111, RNF114, RNF13, RNF145, RNF149, RNF181, RNF213, RNF216, RNF24, RNF34, RNF5, RNPC3, RO60, ROMO1, RPA1, RPA2, RPAP3, RPF1, RPL22, RPL37, RPL39L, RPL4, RPL7L1, RPLP0, RPN1, RPP21, RPS19BP1, RPS24, RPS6, RPS8, RRAGA, RRAGC, RRN3, RRP1B, RRP7A, RSF1, RSRC1, RSRC2, RSRP1, RSU1, RTCB, RTF1, RTF2, RTN3, RTTN, RUNX3, RUVBL1, RWDD1, S100A10, S100A6, SACS, SAP18, SAR1B, SARAF, SARNP, SARS1, SAT1, SBDS, SBF2, SBNO1, SCAF11, SCAF4, SCAMP2, SCAMP3, SCOC, SDAD1, SDCBP, SDCCAG8, SDF2, SDF2L1, SDHA, SDHAF2, SDHAF3, SDHB, SEC16A, SEC22C, SEC61A2, SEC61G, SEC62, SEC63, SECISBP2, SEH1L, SEL1L, SELENOF, SELENOH, SELENOS, SELENOT, SEM1, SEMA4D, SENP2, SENP5, SEPHS2, SEPTIN6, SERINC1, SERINC3, SERINC5, SERP1, SERPINB9, SETD2, SETD6, SF1, SF3A1, SF3A3, SF3B1, SF3B2, SF3B3, SF3B4, SFPQ, SFXN1, SIN3A, SIRAL1, SIRAL2, SIRT2, SKIC3, SKP1, SLA2, SLC25A20, SLC25A36, SLC25A39, SLC25A44, SLC25A5, SLC2A14, SLC30A7, SLC35A1, SLC35E1, SLC35E2B, SLC35F2, SLC38A2, SLC39A3, SLC39A6, SLC39A9, SLC60A2, SLC66A3, SLC7A6OS, SLFN5, SLIRP, SLU7, SLX1A, SLX1B, SMAD2, SMARCA2, SMARCA5, SMARCC2, SMARCE1, SMC3, SMC4, SMC5, SMCHD1, SMIM10L1, SMIM12, SMIM14, SMIM30, SNAP23, SNAPC1, SNAPC3, SNRK, SNRNP200, SNRNP27, SNRPA, SNRPA1, SNRPB2, SNRPC, SNRPD1, SNRPD2, SNRPE, SNRPF, SNX1, SNX19, SNX2, SNX22, SOAT1, SOD1, SORL1, SPCS2, SPCS3, SPDYE16, SPDYE18, SPDYE2, SPDYE2B, SPDYE3, SPDYE6, SPG7, SPIN1, SPSB3, SPTAN1, SRA1, SRGAP2, SRGAP2B, SRGAP2C, SRGN, SRP19, SRP54, SRP68, SRPK1, SRPK2, SRPRA, SRRM2, SRRT, SRSF11, SRSF3, SRSF9, SS18, SS18L2, SSBP1, SSBP2, SSR1, SSR2, SSR4, ST13, ST3GAL5, STARD3NL, STARD7, STAT1, STAT2, STAT3, STAT4, STIM2, STIP1, STK16, STK17A, STK24, STK38, STK4, STMN1, STRBP, STRN, STT3A, STX2, STX7, STXBP3, STYX, SUB1, SUCLA2, SUCLG1, SUDS3, SUGP2, SUGT1, SUMF2, SUMO1, SUMO4, SUN1, SUPT16H, SUPT20H, SUPT4H1, SUPT6H, SURF1, SUSD6, SVIP, SYAP1, SYF2, SYNCRIP, SYNGR2, SYT11, TAF10, TAF1D, TAF5, TAF6, TAF7, TAF9, TANK, TAOK1, TAOK3, TAPBP, TARDBP, TASOR2, TATDN1, TAX1BP1, TBC1D15, TBC1D20, TBCA, TBCC, TBCCD1, TBCD, TBCK, TBL1XR1, TC2N, TCF12, TCF7, TCHP, TENT2, TENT4B, TERF1, TES, TEX2, TEX30, TFAM, TFG, TFIP11, TFRC, TGIF2-RAB5IF, TGOLN2, THAP5, THEM4, THG1L, THOC1, THOC7, THUMPD1, THUMPD3, TIAL1, TIGAR, TIMM10, TIMM13, TIMM17A, TIMM17B, TIMM23, TIMM23B, TIMM50, TIMMDC1, TIPARP, TLE4, TM2D1, TM2D3, TM9SF2, TMA7, TMBIM4, TMCO1, TMCO6, TMED10, TMEM107, TMEM120B, TMEM123, TMEM128, TMEM134, TMEM14B, TMEM14C, TMEM160, TMEM161B, TMEM179B, TMEM183A, TMEM191B, TMEM191C, TMEM200B, TMEM205, TMEM219, TMEM223, TMEM229B, TMEM243, TMEM256, TMEM258, TMEM33, TMEM50A, TMEM50B, TMEM97, TMEM9B, TMOD3, TMX2, TNFAIP8, TNPO1, TNRC6B, TNRC6C, TOB1, TOMM20, TOMM70, TOP2A, TOP2B, TOR1AIP2, TOX4, TP53INP1, TPP1, TRA2A, TRA2B, TRAK2, TRAPPC1, TRAPPC2, TRAPPC3, TRAPPC4, TRAPPC5, TRAPPC6A, TRAPPC8, TRDMT1, TRIM38, TRIM52, TRIM56, TRIP11, TRMT10C, TRMT112, TRMT13, TRMT2A, TRMT5, TRNT1, TRPM7, TSC2, TSEN54, TSFM, TSG101, TSLIG1, TSN, TSNAX, TSPAN3, TSPYL1, TSR1, TSR2, TSTD3P, TTC1, TTC14, TTC17, TTC19, TTC3, TTF2, TTN, TUBA1B, TUBB, TUBB3, TUBB4A, TUBB4B, TUG1, TULP4, TUSC2, TUT4, TVP23C, TXN2, TXNDC12, TXNDC16, TXNDC17, TYW1, TYW1B, U2AF1, UBA6, UBAP2L, UBC, UBE2D2, UBE2D3, UBE2F, UBE2H, UBE2L3, UBE2N, UBE2V1, UBE2V2, UBE2W, UBE3C, UBE4A, UBLCP1, UBN1, UBR2, UBR4, UBR5, UBXN4, UFM1, UGGT1, UHMK1, UHRF2, ULK4, UMAD1, UNC45A, UNKL, UPF2, UPF3B, UPK3BL1, UPK3BL2, UQCC3, UQCC4, UQCR11, UQCRC2, UQCRFS1, UQCRH, UQCRHL, UQCRQ, URI1, UROS, USP10, USP14, USP15, USP16, USP3, USP34, USP37, USP39, USP48, USP49, USP7, USP8, USP9Y, UTP11, UTP23, VAMP2, VAMP3, VAPA, VAT1, VCF1, VCP, VDAC2, VDAC3, VIM, VKORC1, VMP1, VPS13A, VPS26A, VPS26C, VPS35, VPS4B, VPS53, VRK1, VRK3, WARS1, WASHC3, WASHC4, WBP11, WBP4, WDFY2, WDR1, WDR19, WDR26, WDR33, WDR36, WDR37, WDR43, WDR45B, WDR54, WDR6, WDR7, WDR70, WDR74, WDR75, WDR82, WDR83, WDR83OS, WNK1, WTAP, XPC, XPO6, XRCC5, XRN2, YIF1A, YIPF4, YME1L1, YPEL5, YTHDC2, YTHDF2, YWHAE, YWHAQ, YWHAZ, YY1, ZBED6, ZBTB25, ZBTB43, ZC3H11A, ZC3H14, ZC3H15, ZCCHC14, ZCCHC17, ZCCHC7, ZDHHC20, ZDHHC6, ZFAND5, ZFAND6, ZFC3H1, ZFP36L1, ZFP36L2, ZMYM2, ZMYM6, ZNF106, ZNF121, ZNF141, ZNF143, ZNF146, ZNF207, ZNF28, ZNF292, ZNF300, ZNF320, ZNF343, ZNF431, ZNF451, ZNF468, ZNF493, ZNF529, ZNF557, ZNF600, ZNF611, ZNF644, ZNF652, ZNF66, ZNF714, ZNF738, ZNF765, ZNF770, ZNF773, ZNF791, ZNF813, ZNF84, ZNF888, ZNF891, ZNF90, ZNG1A, ZNG1B, ZNG1C, ZNG1E, ZNRD2, ZZEF1
Column: 41467_2023_44020_MOESM8_ESM.xlsx-markers_MAST_TatPNB-Unnamed_0
Caption: In line with the micro-array data on bulk CD4 T cells (Supplementary Fig. **5**)  Supplementary Data 5

Paper: PMC10728105 (part 1 of 4)
